Paper: PMC11639730
Source: Rummagene, which extracts columns of genes from supplementary tables. Genes are given as human symbols even where the study used another organism, and not in the table's order.

Column: 41598_2024_Article_64526.nxml-Table_6-Fun; 41598_2024_Article_64526.nxml-Table_8-Fun
Genes (10): ATP5PF F10 F11 F12 F2 F3 F5 F7 F8 F9
